Source: Rummagene, which extracts columns of genes from supplementary tables. Genes are given as human symbols even where the study used another organism, and not in the table's order.

Genes (7): APOB, APOE, LDLR, LIPA, LPA, PCSK9, SORT1
Column: main.nxml--LDL_cholesterol_and_lipoprotein_a
Caption: GWAS have identified a number of SNPs as important coronary atherosclerosis at different pathways (**Table 3**)  Genes identified for atherosclerosis and its pathwaysCOL4A1-COL4A2MIA3REST-NOA1ZC3HC19p21PDGFDAWAP70KSR2ADAMTS7BCAS3FLT1SMAD3

Genes (7): ANGPTL4, APOA1, APOA4, APOA5, APOC4, LPL, TRIB1
Column: main.nxml--Triglyceride_rich_lipoproteins

Genes (8): ADAMTS7, BCAS3, FLT1, KSR2, MIA3, PDGFD, SMAD3, ZC3HC1
Column: main.nxml--Cellular_proliferation_and_vascular_remodeling

Paper: PMC6309144
